Paper: PMC12078150
Gene lists read by software from the paper's tables and supplementary files (Rummagene). Names were converted to human gene symbols, whatever the organism studied; row order is not kept.

Column: Table2.docx-0-Genes
Genes (14): CDC42, DDT, NME1, SRI, CD37, CAPNS1, NDUFA8, FCGR2B, GTF2H5, TFPT, PSMC6, CALM3, UBE2I, RABAC1

Column: Table1.xlsx-SPP1_TAM-related_genes-Supplement_Table_S1_SPP1_TAM-related_genes
Genes (821): PSMA1, PDCD10, RABAC1, CHMP4A, MRPS18C, NDUFA6, ARL8B, FKBP2, CXCL8, LSM6, CYC1, TUBA1C, TMEM167A, CHMP4B, RBX1, CIAO2B, SDHC, RPS18, RAB5C, FRG1, MNDA, NTAN1, MACROH2A1, BLOC1S1, BZW1, NDUFA3, SLC3A2, RNF7, S100A10, NUTF2, TXN, PARK7, SRI, GABARAPL2, PSMB3, EIF4G2, DYNLRB1, COX7C, HNRNPC, UQCRH, GRB2, PDCD6, COXFA4L3, KDELR2, RPL38, PTMA, LMAN1, SLC16A3, STOML2, S100A4, LYZ, ATP5PD, PSMA2, ARPC3, ENSA, EIF1B, MMP19, POLR2E, SLC25A39, PIGT, UPP1, GBP2, SEC61G, IK, GNB1, SELENOT, UBE2I, VPS29, C12orf57, LSM3, IFI27, LEPROT, SSR2, VTI1B, EMC4, DARS1, RBPJ, ANXA5, ATP6V1C1, YWHAG, PRELID1, GPX1, TSTD1, SSNA1, PSMA5, ZC3H15, PLEKHB2, RPS16, RPS28, PHPT1, PSMB1, CBX3, BEX3, PRDX6, POLR2I, MRPS16, LAMP1, PFDN4, YWHAZ, PSMB6, CUTA, MPC2, LRRFIP1, HMGN1, HSD17B10, CORO1A, RNASEH2C, GLO1, GET3, PSMD14, NHP2, POLR1D, RPA3, NDUFS8, RPS4Y1, S100A6, SKP1, CD300A, TMEM14C, PSMD7, FDPS, RNH1, LAPTM5, MLF2, NUDC, DBI, CAPG, GTF2H5, RBM8A, STXBP2, COX4I1, TUBB4B, BTF3L4, SSBP1, NDUFB2, RPL35A, ZNF706, FTH1, RPL35, BTG1, CWC15, SNRPD3, PSMB2, NDUFA5, SERF2, RAN, COX7B, DAZAP2, SNU13, ANAPC16, RPL7A, SNRPF, POLR2G, ATP5ME, TCEAL8, OAZ1, CDV3, LRPAP1, SYF2, COMMD6, ISG15, CORO1C, CD37, PPA1, UQCRQ, GPX4, SOAT1, CCT5, RALA, TPI1, SEC11C, RPS5, TRAPPC3, ATP5MF, PDXK, FKBP8, ARPC4, ETFA, ATP5IF1, COTL1, PPP4C, UGP2, CHLSN, RAB8A, UBE2D2, ATP5MC2, SPP1, SDF2L1, VAT1, NOSIP, SNRPG, UBA52, MRPL33, UBE2L3, PFDN5, ATP6V1G1, NDUFA1, ATP5MK, PSMD8, TPM4, CXCL2, SSR3, IAH1, ANG, PPCS, TXNL4A, GAPDH, COPS6, LTAP1, ANP32A, MT2A, FDX1, BANF1, PPP1CA, DHRS7, ATP6V1B2, PDIA6, RPS27L, SELENOH, IL4I1, S100A9, PFN1, PIN1, CTSD, MMP12, ROMO1, ACTB, SFT2D1, S100A11, RPL36, BNIP3, RPS17, NDUFAF3, RPL29, ANXA11, C19orf53, SRP14, MORF4L1, PFDN2, RHOA, FXYD5, PDIA3, MED28, RAB13, RPL18A, MRPS7, RPL41, LY6E, LSM10, GLMP, SUMO1, CNIH1, SPG21, UBE2A, BBLN, TPM3, UQCR10, ANXA1, SLC39A1, MRPL57, NDUFB3, RAD23B, KRT8, PDCD5, VAMP3, RPS24, KYNU, CD36, PKM, CAPNS1, TMED5, DNAJC8, C1D, PSMA7, LMAN2, RSL1D1, EIF3I, GPNMB, HCFC1R1, CTSA, RPL12, NBDY, NACA, ITGAX, MAP1LC3B, SERPINB1, DRAP1, POLR2J, GADD45GIP1, IFI30, ABL2, CIB1, CCT8, SIVA1, CXCL3, MRPL41, C11orf58, MRPL27, MT1X, COX7A2, TIMP2, TMBIM6, RPL28, PSMB7, AP3S1, NSA2, SBDS, PSMD11, BUD31, SIRPA, RPL37, ORMDL2, VAMP8, LAGE3, PGAM1, COX14, COX17, RPL31, HNRNPK, LSM7, NDUFAB1, SCAND1, PSMB10, CFL1, NDUFB10, SRSF9, NDUFV3, SEC62, MRPL23, TMEM258, NDUFB6, GSTP1, COA3, NAA20, SEC61B, RAC2, STX4, BRD2, DGUOK, ENO1, COX8A, NOP10, GPSM3, ATP5MJ, FCER1G, SF3B6, SUMO2, RAB1A, CCT3, MRPS33, SF3B5, RBIS, VDAC2, CSTA, PSENEN, H3-3B, WIPF1, PPIA, IFI6, CIRSR, BCL2A1, SUB1, GTF3C6, CALM1, VDAC1, ZMAT2, SUMO3, FCGR2B, BID, ATP5F1E, YBX1, GLRX, DYNLL1, ADM, ANXA2, RPL6, CNDP2, RPS7, GSTO1, MZT2A, EPSTI1, COMMD1, TUBB, NDUFB9, NDUFV2, VIM, UFM1, ILK, ACTG1, PRKCSH, CD52, COX6A1, ACP5, SPCS3, PSMC4, PCMT1, AIMP1, CIAO2A, PPDPF, SDHB, LIMS1, PSMC6, RSU1, TMA7, RPL10A, CNPY2, TOMM22, KRT18, AP2M1, EIF5A, ELOC, COX6B1, NDUFB7, RAD23A, CDC42, LSM4, NME1, RPL24, NUCLEOLIN, EFHD2, UXT, ATP5F1C, THOC7, GTF2A2, SAR1A, BRI3, RPS19BP1, MESD, NDUFA11, PHLDA1, RANBP1, CCDC124, ARPP19, SQOR, TIMM8B, BAX, ARPC2, PRDX5, MDH2, RPL22, COX7A2L, ARF4, DYNC1I2, HK2, CHCHD2, ECH1, UBE2E1, LDHA, SELENOW, ANP32B, FABP3, UQCRB, POLE4, SPCS2, GNAS, NDUFB11, FABP5, SPAG7, RPL37A, NICOL1, DYNLT1, TSPO, ITGB2, DPY30, KDELR1, EIF2S2, AP2S1, SP100, RPS9, NDUFB8, CLTB, FKBP3, EMC7, ILF2, RPL14, CCL20, ZCRB1, ATP6V1F, CCT7, MICOS10, DAD1, OST4, EIF6, AGT, ATP5MC3, MRPS15, TRAPPC1, TMEM50A, ATP5F1B, TREM1, MRPL40, TRMT112, NDRG1, RGCC, PCNP, SAP18, MRPL51, ANAPC11, TCEAL9, RTRAF, CD63, WBP2, RPL18, TXNL1, SH3GLB1, IFNAR1, PRDX2, RPLP1, YWHAQ, NDUFA8, COX6C, LGALS1, TMEM219, CHMP5, SNRPD2, LCP1, SSU72, EIF4A1, RHEB, LAMTOR2, APOC1, TXN2, SLC2A3, TBCA, FAM50A, CNBP, MIEN1, BSG, UQCC2, H2AJ, ALDOA, UQCR11, PLTP, MOB1A, CCL2, GPI, HINT1, ANXA4, TIMM13, TXNDC17, HMGN2, PSMB8, H2AZ2, RPL32, EMC3, MRPL52, EIF3M, SSR4, RPL30, MDK, NCF2, GHITM, SDC2, HEBP1, PTP4A1, PNKD, ABHD12, RTF2, MT-ND4L, AUP1, RPS15, ATP5MG, TMSB10, DCTN3, HEXB, RNF145, ZNHIT1, VKORC1, ELOB, NDUFA12, NDUFB4, MMP24OS, MRPL20, PSMA3, APRT, RPS21, SNRPC, COPS9, CLEC2B, SLIRP, TFPT, COX20, HIGD2A, IL1RN, P4HA1, PSMB4, ATP5PO, EIF4E, DNAJC15, TMEM208, COPE, MCTS1, MRPL14, RPLP2, SSB, COPZ1, SLC2A1, UQCRFS1, ZYX, UBB, MYL6, ERO1A, RPL3, ARF1, PLIN2, GLUL, RPL39, DDT, POLR2K, COX5B, CHMP2A, WDR83OS, LAMTOR5, ATF5, DSTN, ETFB, ACAA2, PAPOLA, GNG5, MRPS34, MSN, MMP9, C1orf162, CD44, USF2, MAGOH, IFT25, NDUFS6, MANF, PRDX4, RAB5IF, XRCC6, OSTC, CALM3, CCT4, HADHA, CD99, ABCA1, SNRPD1, HM13, PLP2, VPS26A, COXFA4, BCAP31, ATP5PB, RALY, POLR2F, ARL2, EDF1, MAP3K13, PSMC5, NDUFC2, AURKAIP1, UBE2B, PGK1, GM2A, SNRPB2, SELENOM, SPCS1, RPS19, APLP2, VMO1, FAU, MTCH2, LILRB4, RPL8, NDUFC1, ALOX5AP, HSBP1, NDUFB1, EMP3, TALDO1, RHOC, VAPA, RPSA, LSP1, FTL, RNF181, CYCS, PSMC1, NDUFS2, METTL26, RPS27, G0S2, C1QBP, LSM2, UQCRC1, ATP6V0B, CNIH4, MZT2B, HMGB2, PSMD4, PSMB5, SNRPE, GUK1, ATP6V1A, SMS, PIN4, ENY2, ATOX1, RPLP0, EIF1AX, NDUFS3, POLR2L, FBP1, POLR3GL, ACTR3, TRAPPC2L, KGD4, YWHAE, IDH2, SH3BGRL3, BRK1, FLOT1, ATP5MC1, CARD16, SLAMF9, MYL12B, NDUFS5, SLC11A1, BCAT1, SCD, CTSL, JPT1, MT1E, NDUFA2, NEDD8, CAST, CAMTA1, RPS3, STMP1, PSMF1, NANS, MRPL54, GNS, TAGLN2, TMEM147, KRTCAP2, CSNK2B, TIMP1, RPL36AL, ACP1, CD9, SNRPB, BLOC1S2, PSMC3, ZFAND6, CTSB, MIF, CD48, PIK3AP1, LSM5, PLAUR, TUBA1B, H2AZ1, CLIC1, ERH, CKLF, MICOS13, SMIM26, CSTB, PUF60, IFI27L2, UBE2N, PAIP2, TNFAIP8, MRPL13, ADRM1, UQCC5, MPP1, MRPS6, ATP6V1E1, LASP1, SMCO4, GTF3A, NDUFA13, PET100, ATP6V1D, HCST, KRT10, CACYBP, RPS20, UBL5, MGST3, FIBP, MYL12A, PTTG1IP, TBCB, LAMTOR4, RPS26, NUPR1, TMEM70, CD68, ARHGDIA, PRDX1, ABRACL, RAB11A, MT1G, TMEM256, TUBA1A, ARLN, FN1, TMEM14B, MEA1, TFRC, EIF4EBP1, LGALS3, COX5A, BNIP3L, CYSTM1, PRR13, CCT6A, ATP6V0E1, NAA38, TOMM7, ATP5PF, BCKDK, FAM162A, CTSH, POMP, PCBP1
